Gene lists read by software from the paper's tables and supplementary files (Rummagene). Names were converted to human gene symbols, whatever the organism studied; row order is not kept.

Genes (5): TLR4 TLR2 TLR5 TLR7 TLR9
Column: jnm-27-2-279.nxml--Gene
Caption: at baseline which we compared with healthy controls; finding an increase in TLR4 only (**Table 4**)  Expression of Toll-like Receptors in Patients With Diarrhea-predominant Irritable Bowel Syndrome at Baseline Compared to Healthy ControlsTLR2TLR4TLR5TLR7TLR9

Paper: PMC8026366
